Gene lists read by software from the paper's tables and supplementary files (Rummagene). Names were converted to human gene symbols, whatever the organism studied; row order is not kept.

Genes (7): COL4A1, F5, FLCN, MSL2, NOTCH1, SATB1, SLC38A8
Column: nihms-2085995.nxml-TABLE_2-ID

Paper: PMC12234204
